Gene lists read by software from the paper's tables and supplementary files (Rummagene). Names were converted to human gene symbols, whatever the organism studied; row order is not kept.

Genes (5): SBDS, DKC1, EMG1, RPS14, TCOF1
Column: JBB2012-601274.nxml--Defective_gene
Caption: syndrome [78, 79]. Human genes associated with ribosomopathy are also present in C. elegans (**Table 1**)  Mutated human genes involved in the diseases of ribosomopathies and their C. elegans homologsEMG1TCOF1RPS14RMRPSBDSDKC1RPS19, RPS24, RPS17, RPL35, RPL5, RPL11, RPS7, RPL36, RPS15, RPS27A

Paper: PMC3345250
